Paper: PMC8327215
Source: Rummagene, which extracts columns of genes from supplementary tables. Genes are given as human symbols even where the study used another organism, and not in the table's order.

Column: fcell-09-708754.nxml--Protein_family_gene_name
Caption: The third major class is engaged in varied functional activities which includes 25 proteins (**Table 3**)  Proteins with the 5TM architecture that perform varied functional activitiesDual oxidase maturation factor family (DUOXA1, DUOXA2)Prominin family (PROM1, PROM2)ATP6V0BBFARCLPTM1CHRFAM7ADNAH3SLC66A3TEX261TMEM79UNC50
Genes (10): ZDHHC4, TAOK2, RNFT1, DOLPP1, AGPAT4, SYVN1, CDIPT, AIG1, CH25H, HACD2

Column: fcell-09-708754.nxml--Protein_family_gene_names
Genes (9): UNC50, DNAH3, CHRFAM7A, CLPTM1, ATP6V0B, TMEM79, TEX261, BFAR, SLC66A3
